Paper: PMC9058539
Gene lists read by software from the paper's tables and supplementary files (Rummagene). Names were converted to human gene symbols, whatever the organism studied; row order is not kept.

Column: EMBJ-41-e110145-s003.xlsx-Dataset_EV1-Gene_names
Caption: shown in (D) (see also Fig EV3C and D; for full results see Dataset **EV1**)  Dataset EV1  Click here for additional data file
Genes (818): AARS1 ABCE1 ABCF1 ABCF2 ABRAXAS2 ACLY ACOT7 ACSL4 ACTL6A ACTN1 ACTN4 ACTR1A ACTR2 ACTR3 ADAM10 ADD3 ADH5 ADK ADRM1 ADSL ADSS2 AHCY AHNAK AHSA1 AIFM1 AKR1A1 AKR1B1 AKR7A2 AKR7A3 ALB ALDOA AMOTL2 AMPD2 ANP32B ANXA1 ANXA7 AP1B1 AP1M1 AP2M1 APEH API5 ARCN1 ARG1 ARHGDIA ARID1A ARIH1 ARL3 ARPC1B ARPC2 ARPC4 ASNS ASS1 ATIC ATP1A1 ATP5F1A ATP5F1B ATP6AP2 ATP6V1A ATXN2L ATXN3 AUP1 BAG6 BCAP31 BCAS2 BCLAF1 BLMH BLNK BUB3 BZW1 C1QTNF3 C1R CAD CALR CALU CAND1 CANX CAP1 CAPZA1 CAPZB CARM1 CARS1 CASP14 CAT CAV1 CAVIN1 CBX1 CBX3 CCAR2 CCDC50 CCDC71 CCN1 CCT2 CCT3 CCT4 CCT5 CCT6A CCT7 CCT8 CD44 CDC42 CDK1 CDSN CFL1 CHD3 CHD4 CHIC2 CHORDC1 CKAP4 CKAP5 CLEC11A CLEC3B CLIC1 CLIC4 CLSTN1 CLTC CLUH CNBP CNTN1 COL5A1 COL6A1 COMP COPA COPB1 COPB2 COPG1 COPS2 COPS3 COPS4 COPS5 COPS6 COPS7A CORO1A COTL1 COX5A CPE CPNE3 CPSF6 CSDE1 CSE1L CSRP1 CTNNB1 CTNND1 CTPS1 CUL1 CUL4B CUL5 DARS1 DBNL DCBLD2 DCD DCPS DCTPP1 DDB1 DDI2 DDOST DDX17 DDX21 DDX39A DDX39B DDX42 DDX46 DDX47 DDX5 DDX6 DHRS2 DHX15 DHX9 DKC1 DNAJA1 DNAJA2 DNAJB11 DNAJB2 DNAJC7 DNM1L DNPEP DPYSL2 DRG1 DSC1 DSG1 DSP DSTN DUT DYNC1I2 ECH1 EEF1D EEF1G EEF2 EFTUD2 EIF2A EIF2S1 EIF2S2 EIF3A EIF3B EIF3E EIF3F EIF3G EIF3H EIF3I EIF3J EIF3K EIF3L EIF4A1 EIF4A3 EIF4E EIF4G1 EIF5 EIF5B EIF6 ELAC2 ELAVL1 ELOB ELOC EML2 ENO1 ENO3 EPB41L2 EPB41L3 EPHA2 EPRS1 EPS15 EPS15L1 ERH ERO1A ERP44 ESYT1 ETF1 EWSR1 EXOSC2 EXOSC4 EXOSC7 EZR FABP5 FAF1 FAF2 FANCD2 FARSB FASN FBL FBLN1 FDPS FDXR FEN1 FERMT3 FHL1 FKBP4 FLG FLG2 FLNA FLNB FLNC FMOD FN1 FSCN1 FUS G3BP1 G3BP2 G6PD GANAB GAPDH GART GFPT1 GLRX3 GLS GMPPA GMPPB GMPS GNA13 GNAI2 GNAS GNB1 GNE GOT2 GPI GPS1 GRSF1 GSN GSTP1 H1-0 H1-4 H4C1 HACD3 HADHA HAL HARS1 HCFC1 HDAC1 HDAC2 HDLBP HERC4 HEXB HK2 HNRNPA0 HNRNPA2B1 HNRNPA3 HNRNPAB HNRNPD HNRNPH1 HNRNPK HNRNPL HNRNPM HNRNPR HNRNPU HPRT1 HRNR HSD17B4 HSP90AA1 HSP90AB1 HSP90B1 HSPA4 HSPA5 HSPA8 HSPA9 HSPB1 HSPD1 HSPE1 HSPH1 HUWE1 HYOU1 IARS1 IDE IDH1 IDH3A IGFBP2 IL16 ILF2 ILF3 ILKAP IMPDH2 IPO5 IPO7 IPO9 IQGAP1 IRF4 ISYNA1 ITCH ITPA IVD JAK1 JUP KARS1 KHSRP KIF23 KPNA2 KPNB1 KPRP KRT1 KRT10 KRT14 KRT16 KRT17 KRT18 KRT2 KRT5 KRT6C KRT78 KRT8 KRT80 KRT9 KTN1 LAP3 LARP1 LARS1 LDHA LDHB LLGL1 LMNA LMNB1 LMNB2 LRRC59 LTA4H LUC7L2 LUC7L3 LYPLA2 MACROH2A1 MAGEB2 MAGED2 MAP2K1 MAP4 MAPK1 MAT2A MATR3 MCM2 MCM3 MCM4 MCM5 MCM6 MCM7 MDH1 MDH2 MEMO1 MIF MRPL20 MSANTD2 MSN MTA2 MTHFD1 MTREX MYG1 MYH9 MYOF NAA15 NAA50 NACA NAMPT NANS NAP1L1 NAPA NARS1 NASP NAT10 NCBP1 NDUFA9 NDUFS1 NEDD4 NEDD4L NES NEU1 NIT2 NMT1 NONO NOP2 NOP56 NOP58 NOTCH2 NPEPPS NPLOC4 NPM1 NRDC NSFL1C NSUN2 NUCB1 NUCLEOLIN NUDC NUFIP2 NUP205 NUP93 NUP98 OAT OGA OLA1 OTUB1 OTUD5 P4HB PA2G4 PABPC1 PAFAH1B1 PAFAH1B2 PAFAH1B3 PAICS PARK7 PARP10 PCBP1 PCLAF PCNA PDCD6IP PDIA3 PDIA4 PDIA6 PFAS PFKL PFN1 PGAM1 PGD PGK1 PGM1 PGM3 PHGDH PIP5K1A PKM PLAA PLEC PLOD1 POF1B POSTN PPA1 PPAT PPIA PPID PPIF PPM1G PPP1CA PPP1R12A PPP2R1A PRDX1 PRDX3 PRDX4 PRDX6 PREP PRKAR1A PRMT1 PRMT5 PRPF19 PRPF4 PRPF8 PRPS1 PRPSAP1 PRPSAP2 PSAT1 PSMA1 PSMA3 PSMA5 PSMA6 PSMB1 PSMB2 PSMB4 PSMB5 PSMB6 PSMB8 PSMC1 PSMC2 PSMC3 PSMC4 PSMC5 PSMC6 PSMD1 PSMD11 PSMD12 PSMD13 PSMD2 PSMD3 PSMD4 PSMD6 PSMD7 PSME1 PSME2 PSME3 PSPH PTBP1 PTMA QDPR RAB10 RAB14 RAB1A RAB7A RAB8A RABGEF1 RAC1 RAC2 RACK1 RAD18 RAD21 RAD23A RAD23B RAE1 RAI14 RAN RANBP1 RANGAP1 RAP1B RARS1 RBBP4 RBBP7 RBM39 RBM8A RCC1 RCC2 RCN2 RDX RECQL REPIN1 REXO2 RGN RHEB RPA1 RPL10 RPL10A RPL11 RPL12 RPL13 RPL13A RPL15 RPL17 RPL18 RPL18A RPL19 RPL21 RPL22 RPL23 RPL23A RPL24 RPL27 RPL27A RPL28 RPL29 RPL3 RPL30 RPL31 RPL32 RPL34 RPL35 RPL35A RPL36 RPL37A RPL38 RPL4 RPL5 RPL6 RPL7 RPL7A RPL8 RPL9 RPLP2 RPN1 RPS11 RPS12 RPS13 RPS14 RPS15A RPS16 RPS17 RPS18 RPS19 RPS2 RPS20 RPS21 RPS23 RPS24 RPS25 RPS27 RPS27L RPS28 RPS3 RPS3A RPS5 RPS6 RPS7 RPS8 RPS9 RPSA RRBP1 RRP12 RRP9 RSL1D1 RTCB RTRAF RUVBL1 RUVBL2 SAE1 SAMHD1 SAP18 SAR1B SBSN SCAMP3 SCFD1 SDHA SEC13 SEC23A SEC23B SEC24A SEC24C SEC31A SEPTIN7 SEPTIN9 SERBP1 SETDB1 SF1 SF3A1 SF3A2 SF3A3 SF3B1 SF3B2 SF3B3 SF3B5 SFN SFPQ SHMT1 SHMT2 SLC12A2 SLC16A1 SLC1A5 SLC25A5 SLC39A14 SLC3A2 SLC4A1AP SLC7A5 SMARCE1 SMC1A SMC3 SMPD1 SMU1 SND1 SNRNP200 SNRNP40 SNRNP70 SNRPA1 SNRPC SNRPD1 SNRPD2 SNRPD3 SNU13 SNX2 SPART SPTAN1 SPTBN1 SQSTM1 SREK1IP1 SRM SRRM1 SRRM2 SRRT SRSF1 SRSF10 SRSF3 SRSF7 SSRP1 STAT3 STEAP3 STIP1 STOM STRAP SUMO1 SUPT16H SURF6 SYNCRIP TAGLN2 TALDO1 TARS1 TBCB TCAF1 TCEA1 TCOF1 TCP1 TF TFRC TGM3 THBS1 THBS4 THOP1 THRAP3 TKT TLN1 TMED7 TMEM263 TNPO1 TOP2A TPI1 TPM2 TPM3 TPP1 TPP2 TPR TRA2B TRAFD1 TRAP1 TRIM28 TRIM32 TRIP12 TSN TTLL12 TUBA4A TUBB1 TUBB8 TXN TXNL1 UBA1 UBA2 UBA3 UBA6 UBAP2L UBE2A UBE2C UBE2E2 UBE2K UBE2L3 UBE2M UBE2O UBE2S UBE2T UBE2Z UBE3A UBXN7 UCHL3 UCHL5 UFD1 UGGT1 UGP2 UIMC1 UMPS UPF1 UQCRC1 UQCRC2 UQCRQ USO1 USP5 USP7 UXS1 VARS1 VCL VCP VDAC1 VDAC2 VDAC3 VIM VPS29 VPS35 WARS1 WDR1 WDR12 WDR5 WDR6 WDR82 XPC XPNPEP1 XPO1 YARS1 YBX1 YBX3 YWHAB YWHAE YWHAG YWHAH YWHAQ YWHAZ ZC3H14 ZC3H3 ZCCHC17 ZNF830 ZPR1
